Gene lists read by software from the paper's tables and supplementary files (Rummagene). Names were converted to human gene symbols, whatever the organism studied; row order is not kept.

Genes (296): RPS11, BASP1, SKP1, PSMA6, NUTF2, RPL18, CLTC, HMGN2, IDH2, ALDH4A1, ACLY, S100A10, RRBP1, HYOU1, BANF1, UBE2V1, HMGB1, CCT8, TFRC, TUBB, KPNB1, ACOT13, HSPA9, CALR, NAP1L1, MRPS18C, SSR2, STMN1, RPS12, RPL23A, ACOT9, P4HB, HNRNPR, BCAT2, PTMA, SDHA, MECR, HADHA, PPIA, ATP5F1A, PRKCSH, RPL9, PAICS, CALD1, RPS16, RPS20, RPS21, H1-5, RPN1, NNT, HNRNPC, PARP1, HSPA4, AHNAK, HSP90AA1, H1-2, VCL, DARS2, HNRNPK, TPI1, PLEC, EZR, RPL22, PFKM, PDHX, PDIA3, RPL13, MDH2, RAN, H2AC6, KIF5B, SSB, SERPINH1, RPL28, TAGLN2, YWHAQ, EEA1, MYL6, MRPL45, EEF2, DLST, CS, GSTK1, COX4I1, HDHD5, VCP, RPL29, RPL4, CDC42, ACAA2, MTHFD2, RPL12, PDHB, ATP5F1C, PGD, OXCT1, EEF1A2, ATP5F1B, RPL17, RPL7A, DLAT, ATP5MG, FH, HDGF, SFPQ, SLC25A3, RPL6, B2M, RPS7, PSMA3, LMNA, PRDX6, RPL5, PPIF, PPIB, CES1, UQCRC2, YWHAE, OAT, HSD17B10, COX5B, TKT, LACTB, NIPSNAP3A, PDIA4, LGALS1, ATP5F1D, HSPA5, HADH, CALU, MT-ATP8, MTPAP, SHMT2, NPM1, SRSF3, PRDX1, AUH, CANX, GLS, PRDX3, BCAP31, NUDC, AK4, ACAT1, PLIN3, NUCLEOLIN, RPS3A, RPS28, PGK1, TPM4, PSAP, PHB1, EEF1G, AFG3L2, HES7, NIPSNAP1, HSDL2, DBI, MTPN, MRPS18B, HMGA1, HSP90AB1, PGAM1, RPS27, ETFA, MRPS22, ANXA5, TRAP1, RPS6, MYH9, MANF, HNRNPD, FUBP3, HIBCH, PMPCA, VIM, RPL10A, MRPL46, PITRM1, ATP5PB, SRSF7, LDHB, PSMA1, TMSB4X, SLC25A5, RPL19, RPS27A, BOLA2, S100A6, RSL1D1, RPL31, CAPZB, TALDO1, BLOC1S6, PDHA1, HSPE1, LARS2, UBA1, HNRNPM, IMMT, MRPL39, SERBP1, HIBADH, RPL11, NQO1, MSN, CAD, PTGES3, MTHFD1L, HADHB, VDAC1, YWHAB, ATP5IF1, RUVBL2, ALDH2, SLC25A24, YWHAZ, IQGAP1, CALM3, TPM3, ATP5F1E, PDPR, DHX9, ALDH7A1, HSP90B1, RPL24, PKM, RPL14, HNRNPDL, PHB2, RPLP2, RPL36, PPP2R1A, MRPL47, TUFM, ATP5PO, S100A11, GOT2, SLC25A6, H4C1, RPS25, HARS2, GPI, ANXA1, HSPA8, NPEPPS, ECHS1, HSPD1, CCT5, ENO1, DYNC1H1, H2BC15, DBT, PDIA6, CFL1, ACADVL, ATP5PD, RUVBL1, IMPDH2, RPS9, NOLC1, LDHA, PFN1, MTHFS, PTBP1, ILF3, RPL34, RPS19, PMPCB, DLD, ECH1, CCDC124, HNRNPU, HSPB1, ERH, RPL35A, MRPL28, KRT18, ACAD9, SOD1, MYH10, TCP1, FLNA, DAP3, PC, ACO2, HNRNPA1, FLNB, TMSB10, EPRS1, PGK2, IARS2, BTF3, STOML2, GAPDH, STIP1
Column: CAC2-43-838-s002.xlsx-Supp_Table_S1-Unnamed_1
Caption: (Supplementary Figure S3A‐B). DLST‐KO cells exhibited dramatically reduced succinylation levels (Figure 1D, Supplementary Table **S1**)  Supporting Information  Click here for additional data file

Genes (254): ACAA2, ALDH4A1, MYH10, NME4, DLD, CAPZA1, LACTB, H4C1, MDN1, UBA52, SLC25A5, LDHB, PHB1, HSPA5, UCHL1, CDC42, HSPA9, PDPR, CCT8, UQCRC2, HSP90AA1, GAPDH, CS, STIP1, UNC13B, SOD2, BLOC1S6, YARS2, RPL8, RPL34, RPL22, STOML2, TAGLN2, MTPAP, AUH, YWHAQ, PHB2, AFG3L2, ANXA5, PDIA3, GFM1, NIPSNAP1, GPI, DBT, AK2, SHMT2, LARS2, PSMA6, EEF1G, PRKCSH, RPS27A, TPD52, H1-5, MECR, HES7, MT-ATP8, STMN1, PKM, RPL4, CCT5, MRPL12, PSMA1, CES1, ECHDC1, MRPL28, OXCT1, ATP5F1D, GATD3, CALU, MCPH1, SLC25A3, HNRNPC, PSAP, SRSF7, ATP5F1A, PFKM, MRPL45, RECQL, GOT2, NQO1, HSD17B10, FAHD1, IARS2, ACAD9, H2AC6, RPLP2, PGAM1, RPL5, MSN, RPL17, PLEC, NIPSNAP3A, RPS19, NPEPPS, CALR, ACOT13, NNT, FH, HDHD5, HADHB, EZR, PPIF, CFL1, RPL18, IDH2, AK4, TUBB, YWHAZ, RPL11, TXNDC5, AHNAK, PDIA4, DARS2, HIBADH, PC, HNRNPU, HMGN1, SLC25A24, ACADVL, CAP1, ACO2, RPS13, ACTN4, MIF, HADH, HYOU1, TCP1, ECH1, ATP5MG, ACAT1, TALDO1, HSPE1, BLTP2, RPS7, HSPA4, RAN, PPIB, HADHA, PDHB, PRDX1, ATP5PB, FSIP2, CFL2, MDH1, PDHA1, SOD1, S100A6, MRPL39, S100A10, TKT, HNRNPA2B1, ME2, GLS, MAP4, LDHA, ATP5F1E, HSPA8, SLC25A6, RPL14, FLNB, EEF1A2, IMMT, MTHFD1L, MRPL47, PGK1, ETFA, KPNB1, COX5B, ANXA6, MRPL46, CAPZB, TXN2, EPRS1, HIBCH, DBI, PRDX3, VDAC2, RPL6, ECI1, LRRC59, MRPS18C, PMPCB, RPL31, DLST, PMPCA, IMPDH2, COX5A, PITRM1, PFN1, P4HB, RPS3A, MRPS18B, MRPS22, ATP5F1B, CANX, MTHFD2, RUVBL2, MTHFS, TUFM, HSDL2, ATP5PD, BCAP31, RPL10A, RPL19, SDHA, PGD, NUCLEOLIN, VIM, RPS28, ENO1, CCT3, HNRNPD, TPM3, RPS25, EEF2, ECT2, DAP3, LMNA, PPIA, ATP5F1C, DLAT, BCAT2, ACOT9, CAD, SQOR, RPS9, HARS2, RPL23A, IQGAP1, PDHX, GSTK1, TRAP1, HSPD1, ATP5PO, ALDH2, LRPPRC, EFCAB5, EEA1, TMSB10, NPM1, LGALS1, CKAP4, OAT, MYH9, MDH2, BOLA2, ECHS1, PSMA3, COX4I1, RPL36, ATAD3A, ALDH7A1, RPL3, RPS21
Column: CAC2-43-838-s002.xlsx-Supp_Table_S3-Unnamed_2
Caption: (Supplementary Figure S3A‐B). DLST‐KO cells exhibited dramatically reduced succinylation levels (Figure 1D, Supplementary Table **S1**)  Supporting Information  Click here for additional data file

Paper: PMC10354410
